Paper: PMC4941621
Gene lists read by software from the paper's tables and supplementary files (Rummagene). Names were converted to human gene symbols, whatever the organism studied; row order is not kept.

Column: srep29530-s1.xls-1_gRNA-TATA_1-Unnamed_4
Caption: Supplementary Tables 1 to 6
Genes (23): ABHD15, CCDC175, CFAP97, COL22A1, CTNNB1, DBNDD1, FLAD1, GRIN3B, IKBKB, KIAA1549, NR3C1, PDCD2, PRAMEF17, PRKG2, PTPRM, SCN3A, SPC25, STT3B, SWT1, TNK2, UFSP2, WAC, WDHD1

Column: srep29530-s1.xls-2_gRNA-TATA_2-Unnamed_4
Caption: Supplementary Tables 1 to 6
Genes (11): AKNA, CASP3, CCDC146, CELF4, EIF2B5, ODAD3, PPFIA2, RPA1, TOMM20, UBE2C, YTHDC1

Column: srep29530-s1.xls-3_gRNA-TAR_1-Unnamed_4
Caption: Supplementary Tables 1 to 6
Genes (13): CCDC197, CD163, CELSR1, CILP, ECE2, GDPD4, HEXA, ITGA7, KLHL12, METTL21C, RFPL4A, TRIM22, ZNF48

Column: srep29530-s1.xls-4_gRNA-TAR_2-Unnamed_4
Caption: Supplementary Tables 1 to 6
Genes (43): ACP5, ACSS2, ADAMTS13, AMIGO1, CABP2, CAMK2G, CCDC57, CDKN2C, CFAP100, CFAP92, COL11A2, DVL2, FAM3B, FCSK, FER1L5, H6PD, KLHL3, LILRA2, LILRA3, LILRA6, LILRB2, LILRB3, LRRC58, MGAT5B, MYF5, MYO9B, MYRF, NOP9, PLEC, PLXDC1, PNKP, PPAN, PRDM9, PRM1, RASD2, RNF40, RSRC1, RUSC2, SF3A1, SPECC1L, SYNC, THSD1, UNC13D

Column: srep29530-s1.xls-6_gRNA-RRE-Unnamed_4
Caption: Supplementary Tables 1 to 6
Genes (42): ALS2, ARHGEF9, ASPNAT, ASXL1, ATP2A3, BRD3OS, BRD8, C1orf94, CABP2, CASR, CCDC88B, CHD7, CHRNA2, CYP3A5, DNPEP, DPH1, EEIG1, FKBP9, ITPRID2, KCNH2, KCNK16, LIPC, LRP1, LRRC26, LRRC56, NEURL4, PARP6, PIGM, PLA2G12B, PLXNA3, R3HDM4, SCART1, SLC9A5, SLMAP, TRIM43, TRIM43B, TRIM72, TTBK2, TTC7A, WIPF1, WNT8B, ZFYVE26
